Paper: PMC6478731
Gene lists read by software from the paper's tables and supplementary files (Rummagene). Names were converted to human gene symbols, whatever the organism studied; row order is not kept.

Column: 41467_2019_9671_MOESM6_ESM.xlsx-SData3-Unnamed_2
Caption: birthweight-associated CpGs (Supplementary Fig. 2, blue track (2) in Fig. 4 and Supplementary Data **3**  Supplementary Data 3
Genes (670): ABCC1 ABCG1 ABR ABTB3 ACOT7 ACOX3 ACSF3 ACSM3 ACTB ACVR2B ADARB1 ADGRD1 ADGRG1 ADGRL3 AHDC1 AHRR AKAP13 ALDH3A1 AMPD2 ANAPC16 ANK2 ANKH ANKRD11 ANTXR2 ANXA4 APOL3 ARHGAP12 ARHGAP26 ARHGAP42 ARHGAP45 ARHGEF12 ARHGEF28 ARHGEF4 ARHGEF7 ARID1B ARID3A ARNT2 ARPP21 ASB13 ASGR1 ASIC3 ASPSCR1 ATF7IP ATG13 ATP10D ATP23 ATP2B1 ATP4B ATP6V1H ATRIP B4GALT1 BANP BATF3 BICDL1 BICRA BMAL2 BMP6 BOLA2 BRAF BRF1 BTBD3 BTN3A2 C1QTNF7 C1orf21 C3orf52 CABCOCO1 CACNA2D3 CALCA CAMK2D CAPZB CARD10 CASZ1 CAVIN2 CBFA2T3 CCDC42 CCDC57 CCDC6 CCDC88C CCL16 CCL26 CCR7 CD248 CD48 CD7 CD82 CD84 CDC42BPB CDC42EP1 CDCP1 CDH18 CDIN1 CDIP1 CELF2 CELF6 CELSR2 CENPT CFAP20DC CFI CFLAR CHFR CHID1 CHLSN CHRNA6 CIITA CIMIP2B CLCN7 CLMP CLN5 CLPB CMPK2 COL12A1 COL14A1 COL16A1 COL18A1 COL1A1 COL4A1 COL5A1 COPS8 CPA6 CPO CREB3L1 CREB5 CRISP2 CRTC2 CSGALNACT1 CSNK1A1 CSNK1D CSTPP1 CTDSPL CTTN CYB561 CYP27C1 CYSLTR2 DAB2IP DAZAP1 DHCR24 DIP2B DLL4 DMAP1 DNAJB6 DNASE1L3 DNMT3A DNTT DOCK10 DOCK6 DOCK9 DOK4 DPF1 DRAXIN DST DUSP10 DUSP2 DUSP4 DUSP7 DYNC1H1 DYRK1A DZIP1 ECI2 EDN1 EEIG2 EFNA3 EGFL7 EGR1 EHF EIF2B2 EMILIN1 EML1 EMP1 ENC1 ENG ENPEP ENPP3 EP400 EPHA4 EPSTI1 ERCC6 ERGIC1 ESAM EVI5 EXOC2 FADS2 FAM174B FAM227B FAM241A FAM47E FAM91A1 FAT2 FBLN1 FBP1 FBRSL1 FBXL13 FBXL18 FCHO1 FGD5 FGFR3 FITM1 FLAD1 FLT4 FOS FOXC1 FOXH1 FOXK1 FOXO3 FRY FTO GAL GALNT18 GALNT2 GALNTL6 GAS7 GATD3 GFI1 GINS4 GLB1 GLI2 GLS GMFG GNG7 GOLGA3 GPBP1 GPR62 GPR68 GPRC5A GRB10 GRIP1 GRK6 GRM8 GZMB H3C11 HAAO HACL2 HDAC1 HDAC9 HEXIM2 HIC1 HNRNPA1 HOXA3 HOXC4 HSPG2 HTT IBTK IFFO1 IFT172 IFTAP IGF1R IGFBP3 IGSF9 IKBKB IKZF4 IL21R IL36A IL37 IL5RA INHBA INPP5D IPO13 IRAG1 IRF2BPL IRF8 IRS2 IRX3 ITGA9 ITGB2 ITPRIP JADE1 JAK1 KASH5 KAZN KCMF1 KCNC4 KCNJ1 KCNJ5 KCNK15 KCNQ1 KCNU1 KCTD10 KDM2B KDM4B KDM4C KIAA0232 KIAA1549 KLF13 KLF6 KLHDC4 KLHL31 KRT36 LAMB3 LAX1 LDB2 LDHA LENG8 LGALS1 LGALSL LILRA2 LIMD1 LIMD2 LLGL2 LMNA LMO7 LOXL3 LPAR2 LPCAT2 LRCH4 LRP5 LRP8 LRRC32 LRRFIP2 LSP1 LTB4R LY86 MACROD1 MAD1L1 MAEA MAF MAML2 MAML3 MAP10 MAP1LC3B2 MAP3K7CL MAP3K9 MAP4K2 MARK2 MAST4 MAX MBD5 MCF2L MCPH1 MED24 MEGF6 MEST METRNL METTL21C MFHAS1 MGP MGRN1 MIB2 MIIP MLLT3 MLST8 MMP14 MMP15 MOB2 MOGS MPEG1 MPHOSPH9 MPP4 MRPL44 MRTFA MSMO1 MTCL2 MYB MYBBP1A MYEOV MYH10 MYL4 MYLK MYLK4 MYO15B MYO16 MYOM1 N4BP1 N4BP2L1 NADK NAV1 NBEAL2 NDRG1 NDRG2 NDUFC2-KCTD14 NELFB NFIA NFIC NFIX NFKBIE NHERF2 NHSL1 NIFK NIN NKD2 NOS3 NOTCH2 NRCAM NT5C2 NTHL1 NTN3 NTPCR NTRK1 NUDT14 OPA1 OR4E2 OR51E2 ORMDL3 OSBPL10 OSBPL5 OSBPL6 OXLD1 P4HA2 PABPC4 PACC1 PACS2 PALD1 PALLD PALM2AKAP2 PANX2 PARP15 PARVG PATZ1 PAX8 PBLD PBX1 PCSK5 PDE10A PDE4B PDE4D PDLIM5 PHACTR2 PIF1 PIK3C2B PIK3IP1 PILRA PITRM1 PLAAT2 PLAGL1 PLCL2 PLEC PLEKHG3 PLEKHG6 PLLP PMF1-BGLAP POLE POLR1E POU2F1 PPBP PPM1H PRAG1 PRDM1 PRDM16 PRDM2 PRF1 PRIM2 PRKCE PRKCQ PRKD2 PROKR1 PRPH2 PRR35 PRR5 PRXL2B PSMA1 PTBP1 PTPN14 PTPN6 PTPRE PTPRF PTPRN2 PYGM PYROXD2 QSOX2 QTGAL RAB11FIP2 RAB6B RADIL RAI1 RALGDS RAP1B RAP1GAP2 RARA RARB RARG RASA3 RASGEF1A RASGEF1B RASSF1 RASSF3 RBFOX2 RBM33 RBMS1 RCAN1 RCAN2 RCC2 RESF1 RGL1 RGS12 RGS8 RHBG RHOF RHOU RIN1 RMDN2 RNF141 RNF182 RNF220 ROBO1 ROR1 RPE65 RPL3 RPS6KA2 RPTOR RTN4RL1 RUNX3 S100A6 SACK1H SALL3 SAMD13 SC5D SCAF4 SCD SCOC SCUBE3 SEC63 SEL1L SELP SEMA4C SEMA4F SEMA6B SENP2 SERTAD2 SETD1B SF1 SFSWAP SFXN3 SH2D2A SIK3 SKAP2 SKI SKIDA1 SLAMF6 SLC10A5 SLC12A4 SLC17A5 SLC1A5 SLC30A7 SLC35H1 SLC38A2 SLC39A13 SLC41A1 SLC43A2 SLC45A1 SLC75A1 SLC8A1 SLCO3A1 SLFN12L SMARCC2 SMG7 SMIM13 SMYD3 SNORC SNX18 SNX29 SOCS6 SORL1 SOX6 SOX7 SP3 SPACDR SPG7 SPIDR SPOP SPPL2B SPSB1 SREBF2 ST3GAL1 ST7 STAMBPL1 STAR STARD9 STIMATE-MUSTN1 STK39 STOML2 STRA6 STXBP5 SUCLA2 SUCLG1 SUFU SYNPO2 SYT8 TAMALIN TANK TATDN2 TBC1D1 TBL1XR1 TCEA2 TCF4 TCF7L2 TCIRG1 TECR TEF TEX29 TFEB TGFBR1 THAP12 THEM4 THRA TIAM2 TIGD5 TIGD7 TIMM8B TIPARP TLDC2 TLR3 TMC3 TMC6 TMCC2 TMED10 TMEM119 TMEM190 TMEM201 TMEM235 TMEM239 TMEM65 TNFAIP3 TNFRSF18 TNFRSF8 TNIK TNNT3 TOPAZ1 TOX TRABD TRAF5 TRAPPC9 TREML1 TRERF1 TRHR TRIM36 TRIM8 TRIP6 TRMT44 TRPM2 TRPV2 TSC2 TSNARE1 TSPAN15 TSPAN2 TSPOAP1 TTBK1 UBALD2 UCK2 UHRF1 UNC5CL UPK2 VPS45 VWA3B WEE1 WNT5B WNT8A WT1 XPO7 XRCC3 XXYLT1 YWHAQ ZBTB10 ZBTB20 ZBTB4 ZBTB46 ZDHHC19 ZFP36L1 ZFPM1 ZFPM2 ZFYVE9 ZHX2 ZMIZ1 ZMIZ2 ZNF19 ZNF274 ZNF438 ZNF503 ZNF688 ZNF697 ZNG1B ZNRF2 ZW10

Column: 41467_2019_9671_MOESM13_ESM.xlsx-SData10-Unnamed_1
Caption: these SNPs to seek evidence of co-localisation of genetic and epigenetic variation (Supplementary Data **10**)  Supplementary Data 10
Genes (31): ACSM3 ASGR1 BMAL2 BTBD3 BTN3A2 CD48 CLN5 CYSLTR2 DNMT3A ENPP3 FBP1 FLAD1 GINS4 GPBP1 GPRC5A HSPG2 IGF1R LDB2 MAD1L1 MYL4 MYLK NBEAL2 NT5C2 PACC1 PALM2AKAP2 PRKCE SLCO3A1 SREBF2 TCF7L2 TMEM65 ZMIZ2

Column: 41467_2019_9671_MOESM13_ESM.xlsx-SData10-Unnamed_4
Caption: these SNPs to seek evidence of co-localisation of genetic and epigenetic variation (Supplementary Data **10**)  Supplementary Data 10
Genes (48): ABCC9 ACTL9 ADCY5 ADRB1 APOLD1 ATAD2B C20orf203 CDKAL1 CLDN7 CPA3 EBF1 EPAS1 ESR1 FCGR2B FES GNA12 GPR139 HHIP HMGA1 HMGA2 IGF1 IGF1R IGF2BP3 INS-IGF2 ITPR2 JAG1 KREMEN1 L3MBTL3 LCORL LPAR1 MAFB MLXIPL MTNR1B NRIP1 NT5C2 PEPD PHF19 PLAC1 PLEKHA1 PTCH1 PTH1R RB1 SLC45A4 SREBF2 STRBP TBX20 TRIB1 ZBTB7B

Column: 41467_2019_9671_MOESM16_ESM.xlsx-SData13-Unnamed_3
Caption: gene expression and four CpGs were positively associated with gene expression (FDR<0.05, Supplementary Data **13**)  Supplementary Data 13
Genes (18): B4GALT2 C4BPB CD84 CREB5 DHCR24 ENC1 EPSTI1 EXOC2 FADS2 GZMH IL5RA MARK2 MYO15B NDUFS8 NTPCR RNASET2 THEM4 ZBED6

Column: 41467_2019_9671_MOESM16_ESM.xlsx-SData13-Unnamed_8
Caption: gene expression and four CpGs were positively associated with gene expression (FDR<0.05, Supplementary Data **13**)  Supplementary Data 13
Genes (22): CD84 CREB5 DHCR24 ENC1 EPSTI1 EXOC2 FADS2 GZMB IL5RA IPO13 LAX1 LLGL2 MAP1LC3B2 MARK2 MIB2 NTPCR PHACTR2 RPS6KA2 TCIRG1 THEM4 TMCC2 TNFRSF8

Column: 41467_2019_9671_MOESM10_ESM.xlsx-SData7-Unnamed_2
Caption: associations with birthweight when measured in blood taken in childhood (2–13 years; n = 2**7**)  Supplementary Data 7
Genes (673): ABCC1 ABCG1 ABR ABTB3 ACOT7 ACOX3 ACSF3 ACSM3 ACTB ACVR2B ADARB1 ADGRD1 ADGRG1 ADGRL3 AHDC1 AHRR AKAP13 ALDH3A1 AMPD2 ANAPC16 ANK2 ANKH ANKRD11 ANTXR2 ANXA4 APOL3 ARHGAP12 ARHGAP26 ARHGAP42 ARHGAP45 ARHGEF12 ARHGEF28 ARHGEF4 ARHGEF7 ARID1B ARID3A ARNT2 ARPP21 ASB13 ASGR1 ASIC3 ASPSCR1 ATF7IP ATG13 ATP10D ATP23 ATP2B1 ATP4B ATP6V1H B4GALT1 BANP BATF3 BICDL1 BICRA BMAL2 BMP6 BOLA2 BRAF BRF1 BTBD3 BTN3A2 C1QTNF7 C1orf21 C3orf52 CABCOCO1 CACNA2D3 CALCA CAMK2D CAPZB CARD10 CASZ1 CAVIN2 CBFA2T3 CCDC42 CCDC57 CCDC6 CCDC88C CCL16 CCL26 CCR7 CD248 CD48 CD7 CD82 CD84 CDC42BPB CDC42EP1 CDCP1 CDH18 CDIN1 CDIP1 CELF2 CELF6 CELSR2 CENPT CFAP20DC CFI CFLAR CHFR CHID1 CHLSN CHRNA6 CIITA CIMIP2B CLCN7 CLMP CLN5 CLPB CMPK2 COL12A1 COL14A1 COL16A1 COL18A1 COL1A1 COL4A1 COL5A1 COPS8 CPA6 CPO CREB3L1 CREB5 CRISP2 CRTC2 CSGALNACT1 CSNK1A1 CSNK1D CSTPP1 CTDSPL CTTN CYB561 CYP27C1 CYSLTR2 DAB2IP DAZAP1 DHCR24 DIP2B DLL4 DMAP1 DNAJB6 DNASE1L3 DNMT3A DNTT DOCK10 DOCK6 DOCK9 DOK4 DPF1 DRAXIN DST DUSP10 DUSP2 DUSP4 DUSP7 DYNC1H1 DYRK1A DZIP1 ECI2 EDN1 EEIG2 EFNA3 EGFL7 EGR1 EHF EIF2B2 EMILIN1 EML1 EMP1 ENC1 ENG ENPEP ENPP3 EP400 EPHA4 EPSTI1 ERCC6 ERGIC1 ESAM EVI5 EXOC2 FADS2 FAM174B FAM227B FAM241A FAM47E FAM91A1 FAT2 FBLN1 FBP1 FBRSL1 FBXL13 FBXL18 FCHO1 FGD5 FGFR3 FITM1 FLAD1 FLT4 FOS FOXC1 FOXH1 FOXK1 FOXO3 FRY FTO GAL GALNT18 GALNT2 GALNTL6 GAS7 GATD3 GFI1 GINS4 GLB1 GLI2 GLS GMFG GNG7 GOLGA3 GPBP1 GPR62 GPR68 GPRC5A GRB10 GRIP1 GRK6 GRM8 GZMB H3C11 HAAO HACL2 HDAC1 HDAC9 HEXIM2 HIC1 HNRNPA1 HOXA3 HOXC4 HSPG2 HTT IBTK IFFO1 IFT172 IFTAP IGF1R IGFBP3 IGSF9 IKBKB IKZF4 IL21R IL36A IL37 IL5RA INHBA INPP5D IPO13 IRAG1 IRF2BPL IRF8 IRS2 IRX3 ITGA9 ITGB2 ITPRIP JADE1 JAK1 KASH5 KAZN KCMF1 KCNC4 KCNJ1 KCNJ5 KCNK15 KCNQ1 KCNU1 KCTD10 KDM2B KDM4B KDM4C KIAA0232 KIAA1549 KLF13 KLF6 KLHDC4 KLHL31 KRT36 LAMB3 LAX1 LDB2 LDHA LENG8 LGALS1 LGALSL LILRA2 LIMD1 LIMD2 LLGL2 LMNA LMO7 LOXL3 LPAR2 LPCAT2 LRCH4 LRP5 LRP8 LRRC32 LRRFIP2 LSP1 LTB4R LY86 MACROD1 MAD1L1 MAEA MAF MAML2 MAML3 MAP10 MAP1LC3B2 MAP3K7CL MAP3K9 MAP4K2 MARCHF3 MARCHF9 MARK2 MAST4 MAX MBD5 MCF2L MCPH1 MED24 MEGF6 MEST METRNL METTL21C MFHAS1 MGP MGRN1 MIB2 MIIP MLLT3 MLST8 MMP14 MMP15 MOB2 MOGS MPEG1 MPHOSPH9 MPP4 MRPL44 MRTFA MSMO1 MTCL2 MYB MYBBP1A MYEOV MYH10 MYL4 MYLK MYLK4 MYO15B MYO16 MYOM1 N4BP1 N4BP2L1 NADK NAV1 NBEAL2 NDRG1 NDRG2 NDUFC2-KCTD14 NELFB NFIA NFIC NFIX NFKBIE NHERF2 NHSL1 NIFK NIN NKD2 NOS3 NOTCH2 NRCAM NT5C2 NTHL1 NTN3 NTPCR NTRK1 NUDT14 OPA1 OR4E2 OR51E2 ORMDL3 OSBPL10 OSBPL5 OSBPL6 OXLD1 P4HA2 PABPC4 PACC1 PACS2 PALD1 PALLD PALM2AKAP2 PANX2 PARP15 PARVG PATZ1 PAX8 PBLD PBX1 PCSK5 PDE10A PDE4B PDE4D PDLIM5 PHACTR2 PIF1 PIK3C2B PIK3IP1 PILRA PITRM1 PLAAT2 PLAGL1 PLCL2 PLEC PLEKHG3 PLEKHG6 PLLP PMF1-BGLAP POLE POLR1E POU2F1 PPBP PPM1H PRAG1 PRDM1 PRDM16 PRDM2 PRF1 PRIM2 PRKCE PRKCQ PRKD2 PROKR1 PRPH2 PRR35 PRR5 PRXL2B PSMA1 PTBP1 PTPN14 PTPN6 PTPRE PTPRF PTPRN2 PYGM PYROXD2 QSOX2 QTGAL RAB11FIP2 RAB6B RADIL RAI1 RALGDS RAP1B RAP1GAP2 RARA RARB RARG RASA3 RASGEF1A RASGEF1B RASSF1 RASSF3 RBFOX2 RBM33 RBMS1 RCAN1 RCAN2 RCC2 RESF1 RGL1 RGS12 RGS8 RHBG RHOF RHOU RIN1 RMDN2 RNF141 RNF182 RNF220 ROBO1 ROR1 RPE65 RPL3 RPS6KA2 RPTOR RTN4RL1 RUNX3 S100A6 SACK1H SALL3 SAMD13 SC5D SCAF4 SCD SCOC SCUBE3 SEC63 SEL1L SELP SEMA4C SEMA4F SEMA6B SENP2 SEPTIN11 SERTAD2 SETD1B SF1 SFSWAP SFXN3 SH2D2A SIK3 SKAP2 SKI SKIDA1 SLAMF6 SLC10A5 SLC12A4 SLC17A5 SLC1A5 SLC30A7 SLC35H1 SLC38A2 SLC39A13 SLC41A1 SLC43A2 SLC45A1 SLC75A1 SLC8A1 SLCO3A1 SLFN12L SMARCC2 SMG7 SMIM13 SMYD3 SNORC SNX18 SNX29 SOCS6 SORL1 SOX6 SOX7 SP3 SPACDR SPG7 SPIDR SPOP SPPL2B SPSB1 SREBF2 ST3GAL1 ST7 STAMBPL1 STAR STARD9 STIMATE-MUSTN1 STK39 STOML2 STRA6 STXBP5 SUCLA2 SUCLG1 SUFU SYNPO2 SYT8 TAMALIN TANK TATDN2 TBC1D1 TBL1XR1 TCEA2 TCF4 TCF7L2 TCIRG1 TECR TEF TEX29 TFEB TGFBR1 THAP12 THEM4 THRA TIAM2 TIGD5 TIGD7 TIMM8B TIPARP TLDC2 TLR3 TMC3 TMC6 TMCC2 TMED10 TMEM119 TMEM190 TMEM201 TMEM235 TMEM239 TMEM65 TNFAIP3 TNFRSF18 TNFRSF8 TNIK TNNT3 TOPAZ1 TOX TRABD TRAF5 TRAPPC9 TREML1 TRERF1 TREX1 TRHR TRIM36 TRIM8 TRIP6 TRMT44 TRPM2 TRPV2 TSC2 TSNARE1 TSPAN15 TSPAN2 TSPOAP1 TTBK1 UBALD2 UCK2 UHRF1 UNC5CL UPK2 VPS45 VWA3B WEE1 WNT5B WNT8A WT1 XPO7 XRCC3 XXYLT1 YWHAQ ZBTB10 ZBTB20 ZBTB4 ZBTB46 ZDHHC19 ZFP36L1 ZFPM1 ZFPM2 ZFYVE9 ZHX2 ZMIZ1 ZMIZ2 ZNF19 ZNF274 ZNF438 ZNF503 ZNF688 ZNF697 ZNG1B ZNRF2 ZW10

Column: 41467_2019_9671_MOESM17_ESM.xlsx-SData14-Unnamed_7
Caption: (mQTLs)) are used as instrumental variables to appraise causality. For 788 (86%) of the 9**14**  Supplementary Data 14
Genes (78): ACSM3 ARHGEF4 ARPP21 ASGR1 BGLAP BRF1 CASZ1 CCDC154 CCL26 CD48 CELSR2 CIITA CLCN7 COL18A1 COL5A1 DHCR24 DLEU7 DOCK10 DOCK6 DOK4 EEF1D ENC1 ERVFRD-1 EXOC2 FADS2 FBLN1 FBP1 FBXL18 FLT4 GALNT2 GFI1 GNG7 GZMB IBTK IGSF9 IL21R ITGA9 KDM2B KDM4B KDM4C LAX1 LDB2 LDHA MACROD1 MAD1L1 MARK2 MEGF6 MGRN1 MYL4 NAV1 ORMDL3 PACS2 PIK3IP1 RADIL RCAN1 RGS12 RIN1 RPS6KA2 SETD1B SLC12A4 SLC17A5 SMYD3 SPG7 ST7 STK39 STRA6 SUFU SVIL SYNPO2 TCEA2 TIGD5 TMC6 TMED10 TRAPPC9 TRHR WT1 ZBTB46 ZNF274

Column: 41467_2019_9671_MOESM14_ESM.xlsx-SData11-Unnamed_1
Caption: maternal SNPs associated with birthweight in a GWAS meta-analysis of 86,577 women38 (Supplementary Data **11**)  Supplementary Data 11
Genes (145): ABCG1 ACOX3 ADGRD1 AMPD2 ANK2 ARHGAP42 ARHGEF4 ARHGEF7 ARID1B ASGR1 ATP4B BMP6 C3orf52 CAMK2D CASZ1 CCDC42 CCDC88C CD248 CD82 CDCP1 CENPT CFI CHRNA6 CMPK2 COL4A1 CRTC2 DMAP1 DNAJB6 DNTT DOCK9 EFNA3 EML1 ENG ENPEP ENPP3 EPSTI1 EVI5 FAM174B FAM241A FBLN1 FBP1 FLAD1 GAS7 GATD3 GFI1 GPR68 GRIP1 HAAO HEXIM2 IGF1R IL36A IL37 IPO13 IRAG1 IRS2 JADE1 JAK1 KCNC4 KCNJ1 KCNJ5 KCNK15 KCTD10 KDM4C KIAA0232 LGALSL LIMD1 LMNA LRCH4 LRP5 MAP4K2 MAST4 MAX MCF2L MEST MFHAS1 MYH10 MYL4 NFKBIE NTRK1 P4HA2 PALM2AKAP2 PARVG PAX8 PDE4B PIF1 PILRA PLEKHG3 PMF1-BGLAP PRAG1 PRPH2 PRR5 PTPN6 PTPRE PTPRF PTPRN2 PYGM PYROXD2 RASA3 RASGEF1A RASSF3 RBM33 RHBG RIN1 RNF141 RNF220 SEMA4C SERTAD2 SF1 SFSWAP SH2D2A SLC12A4 SLC35H1 SLC45A1 SLCO3A1 SOCS6 SOX7 SPACDR SPSB1 ST7 STARD9 TATDN2 TCF7L2 TCIRG1 TEX29 TIAM2 TIMM8B TIPARP TMEM201 TOPAZ1 TRERF1 TRHR TRIM36 TRIP6 TRMT44 TRPM2 TSPAN2 TTBK1 VWA3B WEE1 YWHAQ ZBTB20 ZBTB4 ZMIZ2 ZNG1B ZW10

Column: 41467_2019_9671_MOESM14_ESM.xlsx-SData11-Unnamed_4
Caption: maternal SNPs associated with birthweight in a GWAS meta-analysis of 86,577 women38 (Supplementary Data **11**)  Supplementary Data 11
Genes (10): ACTL9 CYP3A7 EBF1 GCK HMGA2 KCNAB1 L3MBTL3 MTNR1B SH2B3 TCF7L2

Column: 41467_2019_9671_MOESM15_ESM.xlsx-SData12-Unnamed_4
Caption: with gene expression of 98 probes (cis-eQTMs)40 (penrichment < 1.73 × 10−11, Supplementary Data **12**)  Supplementary Data 12
Genes (81): ABCG1 ACSF3 ADARB1 ARHGEF4 ARRDC5 AZU1 CCR4 CD248 CD37 CD48 CD84 CDIP1 CSNK1D DIP2B EMILIN1 ENC1 EPHA4 EPSTI1 ETS1 EXOC3 FADS1 FADS2 GATD3 GPR68 GSDMB HIC1 HOXA1 IKZF4 ITGB7 JAG2 KCTD10 KIFC3 LAX1 LCAT LGALS1 LMNA LSM7 LTBP4 MAD1L1 MAF MAP3K7CL MMP17 MMP23B MSMO1 NFIA NFKBIE NHERF2 NIN NUDT14 ORMDL3 PANX2 PARVG PBX1 PDE3B PFKL PLEKHG3 PRDM2 RARG RASA3 RNASEL ROGDI RPS6KA2 SEMA4C SLAMF6 SLC35E2B SPOCK2 SPON2 SREBF2 STAMBPL1 TFEB TMC6 TRAF5 TRIP6 TSPAN2 TTC9 VSIG2 ZBTB4 ZNF274 ZNF329 ZNF606 ZSCAN18

Column: 41467_2019_9671_MOESM7_ESM.xlsx-SData4-Unnamed_2
Caption: European ethnicity, with a Pearson correlation coefficient for effect estimates of 0.99 for the 91**4**  Supplementary Data 4
Genes (46): ADGRG1 ARHGAP29 ARID5B ASGR1 ATP6V0A1 AURKAIP1 BOLA2 CAMK2D CCL26 CDIN1 COG6 CSNK1A1 CYP27C1 DHCR24 DNASE1L3 EML1 FSTL3 GPBP1 GRB10 HIC1 HTT KDM2B KLF6 KLF9 KRT80 LAX1 MCF2L MSC PCSK5 PLD2 PRDM2 SHROOM1 SMG7 SOX6 SPAG5 SPSB1 TBC1D24 TMEM119 TNFRSF18 TNIK TRPC3 TSC2 UHRF1 XRCC3 ZNF691 ZSCAN23

Column: 41467_2019_9671_MOESM9_ESM.xlsx-SData6-Unnamed_2
Caption: categorised to high (>4000 g, n = 1593) versus normal (2500–4000 g, n = **6**)  Supplementary Data 6
Genes (677): ABCC1 ABCG1 ABR ABTB3 ACOT7 ACOX3 ACSF3 ACSM3 ACTB ACVR2B ADARB1 ADGRD1 ADGRG1 ADGRL3 AHDC1 AHRR AKAP13 ALDH3A1 AMPD2 ANAPC16 ANK2 ANKH ANKRD11 ANTXR2 ANXA4 APOL3 ARHGAP12 ARHGAP26 ARHGAP42 ARHGAP45 ARHGEF12 ARHGEF28 ARHGEF4 ARHGEF7 ARID1B ARID3A ARNT2 ARPP21 ASB13 ASGR1 ASIC3 ASPSCR1 ATF7IP ATG13 ATP10D ATP23 ATP2B1 ATP4B ATP6V1H ATRIP B4GALT1 BANP BATF3 BICDL1 BICRA BMAL2 BMP6 BOLA2 BRAF BRF1 BTBD3 BTN3A2 C1QTNF7 C1orf21 C3orf52 CABCOCO1 CACNA2D3 CALCA CAMK2D CAPZB CARD10 CASZ1 CAVIN2 CBFA2T3 CCDC42 CCDC57 CCDC6 CCDC88C CCL16 CCL26 CCR7 CD248 CD48 CD7 CD82 CD84 CDC42BPB CDC42EP1 CDCP1 CDH18 CDIN1 CDIP1 CELF2 CELF6 CELSR2 CENPT CFAP20DC CFI CFLAR CHFR CHID1 CHLSN CHRNA6 CIITA CIMIP2B CLCN7 CLMP CLN5 CLPB CMPK2 COL12A1 COL14A1 COL16A1 COL18A1 COL1A1 COL4A1 COL5A1 COPS8 CPA6 CPO CREB3L1 CREB5 CRISP2 CRTC2 CSGALNACT1 CSNK1A1 CSNK1D CSTPP1 CTDSPL CTTN CYB561 CYP27C1 CYSLTR2 DAB2IP DAZAP1 DCLK1 DHCR24 DIP2B DLL4 DMAP1 DNAJB6 DNASE1L3 DNMT3A DNTT DOCK10 DOCK6 DOCK9 DOK4 DPF1 DRAXIN DST DUSP10 DUSP2 DUSP4 DUSP7 DYNC1H1 DYRK1A DZIP1 ECI2 EDN1 EEIG2 EFNA3 EGFL7 EGLN2 EGR1 EHF EIF2B2 EMILIN1 EML1 EMP1 ENC1 ENG ENPEP ENPP3 EP400 EPHA4 EPSTI1 ERCC6 ERGIC1 ERVFRD-1 ESAM EVI5 EXOC2 FADS2 FAM174B FAM241A FAM47E FAM91A1 FAT2 FBLN1 FBP1 FBRSL1 FBXL13 FBXL18 FCHO1 FGD5 FGF7 FGFR3 FITM1 FLAD1 FLT4 FOS FOXC1 FOXH1 FOXK1 FOXO3 FRY FTO GAL GALNT18 GALNT2 GALNTL6 GAS7 GATD3 GFI1 GINS4 GLB1 GLI2 GLS GMFG GNG7 GOLGA3 GPBP1 GPR62 GPR68 GPRC5A GRB10 GRIP1 GRK6 GRM8 GZMB H3C11 HAAO HACL2 HDAC1 HDAC9 HEXIM2 HIC1 HNRNPA1 HOXA3 HOXC6 HSPG2 HTT IBTK IFFO1 IFT172 IFTAP IGF1R IGFBP3 IGSF9 IKBKB IKZF4 IL21R IL36A IL37 IL5RA INHBA INPP5D IPO13 IRAG1 IRF2BPL IRF8 IRS2 IRX3 ITGA9 ITGB2 ITPRIP JADE1 JAK1 KASH5 KAZN KCMF1 KCNC4 KCNJ1 KCNJ5 KCNK15 KCNQ1 KCNU1 KCTD10 KDM2B KDM4B KDM4C KIAA0232 KIAA1549 KLF13 KLF6 KLHDC4 KLHL31 KRT36 LAMB3 LAX1 LDB2 LDHA LENG8 LGALS1 LGALSL LILRA2 LIMD1 LIMD2 LINGO3 LLGL2 LMNA LMO7 LOXL1 LOXL3 LPAR2 LPCAT2 LRCH4 LRP5 LRP8 LRRC32 LRRFIP2 LSP1 LTB4R LY86 MACROD1 MAD1L1 MAEA MAF MAML2 MAML3 MAP10 MAP1LC3B2 MAP3K7CL MAP3K9 MAP4K2 MARK2 MAST4 MAX MBD5 MBOAT4 MCF2L MCPH1 MED24 MEGF6 MEST METRNL METTL21C MFHAS1 MGP MGRN1 MIB2 MIIP MLLT3 MLST8 MMP14 MMP15 MOB2 MOGS MPEG1 MPHOSPH9 MPP4 MRPL44 MRTFA MSMO1 MTCL2 MYB MYBBP1A MYEOV MYH10 MYL4 MYLK MYLK4 MYO15B MYO16 MYOM1 N4BP1 N4BP2L1 NADK NAV1 NBEAL2 NDRG1 NDRG2 NDUFC2-KCTD14 NELFB NFIA NFIC NFIX NFKBIE NHERF2 NHSL1 NIFK NIN NKD2 NOS3 NOTCH2 NRCAM NT5C2 NTHL1 NTN3 NTPCR NTRK1 NUDT14 OPA1 OR4E2 OR51E2 ORMDL3 OSBPL10 OSBPL5 OSBPL6 OXLD1 P4HA2 PABPC4 PACC1 PACS2 PALD1 PALLD PALM2AKAP2 PANX2 PARP15 PARVG PATZ1 PAX8 PBLD PBX1 PCSK5 PDE10A PDE4B PDE4D PDLIM5 PHACTR2 PIF1 PIK3C2B PIK3IP1 PILRA PITRM1 PLAAT2 PLAGL1 PLCL2 PLEC PLEKHG3 PLEKHG6 PLLP PMF1-BGLAP POLE POLR1E POU2F1 PPBP PPM1H PRAG1 PRDM1 PRDM16 PRDM2 PRF1 PRIM2 PRKCE PRKCQ PRKD2 PROKR1 PRPH2 PRR35 PRR5 PRXL2B PSMA1 PTBP1 PTPN14 PTPN6 PTPRE PTPRF PTPRN2 PYGM PYROXD2 QSOX2 QTGAL RAB11FIP2 RAB6B RADIL RAI1 RALGDS RAP1B RAP1GAP2 RARA RARB RARG RASA3 RASGEF1A RASGEF1B RASSF1 RASSF3 RBFOX2 RBM33 RBMS1 RCAN1 RCAN2 RCC2 RESF1 RGL1 RGS12 RGS8 RHBG RHOF RHOU RIN1 RMDN2 RNF141 RNF182 RNF220 ROBO1 ROR1 RPE65 RPL3 RPS6KA2 RPTOR RTEL1 RTN4RL1 RUNX3 S100A6 SACK1H SALL3 SAMD13 SC5D SCAF4 SCD SCOC SCUBE3 SEC63 SEL1L SELP SEMA4C SEMA4F SEMA6B SENP2 SERTAD2 SETD1B SF1 SFSWAP SFXN3 SH2D2A SIK3 SKAP2 SKI SKIDA1 SLAMF6 SLC10A5 SLC12A4 SLC17A5 SLC1A5 SLC30A7 SLC35H1 SLC38A2 SLC39A13 SLC41A1 SLC43A2 SLC45A1 SLC75A1 SLC8A1 SLCO3A1 SLFN12L SMARCC2 SMG7 SMYD3 SNORC SNX18 SNX29 SOCS6 SORL1 SOX6 SOX7 SP3 SPACDR SPG7 SPIDR SPOP SPSB1 SREBF2 ST3GAL1 ST7 STAMBPL1 STAR STARD9 STIMATE STK39 STOML2 STRA6 STXBP5 SUCLA2 SUCLG1 SUFU SVIL SYNPO2 SYT8 TAMALIN TANK TATDN2 TBC1D1 TBL1XR1 TCEA2 TCF4 TCF7L2 TCIRG1 TECR TEF TEX29 TFEB TGFBR1 THAP12 THEM4 THRA TIAM2 TIGD5 TIGD7 TIMM8B TIPARP TLDC2 TLR3 TMC3 TMC6 TMCC2 TMED10 TMEM119 TMEM190 TMEM201 TMEM235 TMEM239 TMEM65 TNFAIP3 TNFRSF18 TNFRSF8 TNIK TNNT3 TOPAZ1 TOX TRABD TRAF5 TRAPPC9 TREML1 TRERF1 TRHR TRIM36 TRIM8 TRIP6 TRMT44 TRPM2 TRPV2 TSC2 TSNARE1 TSPAN15 TSPAN2 TSPOAP1 TTBK1 UBALD2 UCK2 UHRF1 UNC5CL UPK2 VPS45 VWA3B WEE1 WNT5B WNT8A WT1 XPO7 XRCC3 XXYLT1 YPEL3 YWHAQ ZBTB10 ZBTB20 ZBTB4 ZBTB46 ZDHHC19 ZFP36L1 ZFPM1 ZFPM2 ZFYVE9 ZHX2 ZMIZ1 ZMIZ2 ZNF19 ZNF274 ZNF438 ZNF503 ZNF688 ZNF697 ZNG1B ZNRF2 ZW10
